Gene lists read by software from the paper's tables and supplementary files (Rummagene). Names were converted to human gene symbols, whatever the organism studied; row order is not kept.

Genes (457): AASS, ABCC4, ACRBP, ACTC1, AFP, AHNAK, AHSP, AIF1, AKAP12, AKAP19, ALAS1, ALAS2, ALDH1A1, ALOX5AP, ALPL, ANXA1, ANXA2, APLNR, APOA1, APOA2, APOB, APOC1, APOE, APP, ARGLU1, ARHGAP18, ARHGAP29, ARHGDIB, ARHGEF6, ARL4C, ASGR2, ASRGL1, ATP2B1, BAMBI, BARX1, BEX2, BLVRB, BST2, C1QA, C1QB, C1QC, C1orf162, CALCRL, CALD1, CAPG, CAV1, CAVIN2, CCL2, CCNB1IP1, CCND1, CD24, CD33, CD36, CD37, CD44, CD48, CD52, CD53, CD74, CD81, CD9, CD99, CDH1, CDH2, CDH5, CDH6, CDK2AP1, CDKN1C, CDT1, CEBPB, CEBPD, CELF2, CENPF, CERT1, CFD, CKAP4, CKB, CLC, CLDN4, CLDN5, CLDN6, CLDN7, CLEC1B, CLU, CMTM5, CNMD, CNST, CNTNAP2, COL1A1, COL1A2, COL2A1, COL3A1, COL4A1, COL4A2, COL5A1, COL5A2, COL6A1, COL6A2, COL6A3, CORO1A, CPE, CRABP1, CRABP2, CRHBP, CRIPTO, CSF1R, CSRP2, CST1, CTHRC1, CTNNBL1, CTSB, CTSC, CTSD, CTSS, CTSV, CTTNBP2, CXCL3, CYB5A, CYBA, CYBB, CYTL1, DAPP1, DBI, DCN, DHRS9, DIAPH2, DMKN, DNMT3B, DPPA4, DSP, DST, DUSP6, DUT, ECSCR, EDNRA, ENAH, ENC1, EPB41L2, EPCAM, EPX, ERBB3, F2R, FABP1, FAM117A, FBLN1, FBN1, FCER1G, FECH, FERMT3, FGFR1, FKBP11, FLRT3, FLT1, FN1, FOS, FREM2, FZD3, GABRP, GAPT, GATA2, GJA1, GLIPR1, GMFG, GNG11, GP1BB, GP9, GPC3, GPX2, GRP, GYPA, GYPB, GYPC, H1-1, H1-3, H1-4, H1-5, H3C2, H3C4, H4C3, HAND1, HAND2, HAPLN1, HBA1, HBA2, HBE1, HBG1, HBG2, HBZ, HCST, HDC, HELLS, HES4, HEY1, HGF, HMGA2, HMGB2, HOPX, HPGDS, HTRA1, ICAM2, ID1, ID2, ID3, ID4, IFI16, IFI27, IFI6, IGDCC3, IGF2, IGF2BP2, IGFBP2, IGFBP3, IGFBP4, IGFBP5, IGFBP6, IGFBP7, IGSF6, IL33R, IL5RA, ISG15, ISYNA1, ITGA4, ITGA6, ITGB2, ITGB3, ITM2A, ITM2C, JAML, KANSL1, KCNK17, KCTD12, KDR, KLF1, KRT18, KRT19, KRT8, L1TD1, LAPTM4A, LAT, LBH, LCN15, LDB2, LGALS1, LGALS3, LGALSL, LGMN, LIMCH1, LIMD2, LIMS1, LIN28A, LMAN1, LMO2, LMO4, LPAR6, LRP1, LRPAP1, LST1, LTC4S, LUM, LYL1, LYZ, MAD2L2, MAF, MAP1B, MARCKS, MARCKSL1, MCM3, MCM7, MDK, MEF2C, MEIS1, MEST, METRN, MFAP2, MFAP4, MGST1, MIA, MKI67, MMRN1, MPP1, MRC1, MS4A3, MS4A6A, MS4A7, MSX1, MSX2, MTURN, MYC, MYL4, MYLK, NANOG, NANOS3, NCF4, NES, NID2, NKG7, NKTR, NKX2-5, NOSTRIN, NPY, NQO1, NR2F1, NREP, NRGN, NRP2, P4HA1, PA2G4, PAX3, PAX6, PAXBP1, PCLAF, PCSK1N, PDPN, PDZK1IP1, PEG10, PERP, PF4, PHGDH, PIM1, PIM2, PITX1, PITX2, PKN2, PLAAT3, PLBD1, PLD3, PLEK, PLP1, PLPP1, PLVAP, PMAIP1, PMEL, PODXL, POSTN, POU5F1, PPBP, PPDPF, PPIC, PRCP, PRG2, PRG3, PRSS57, PRTG, PTAFR, PTGR1, PTN, PTPRC, PTPRZ1, PYCARD, RAB17, RAB25, RAB27B, RAB32, RAC2, RAMP2, RARRES2, RBP1, RBP4, RCN2, RDX, REC8, RFK, RFLNB, RGS18, RGS5, RHAG, RHEX, RHOB, RHOG, RNASE1, RNASET2, RSPO3, RUFY1, S100A10, S100A11, S100A13, S100A14, S100A16, S100A4, S100A9, S100B, SAMHD1, SAMSN1, SEMA6A, SEPHS1, SERPINB1, SERPINE2, SFRP1, SFRP2, SIX3, SLC2A1, SLC2A3, SMC4, SOX11, SOX17, SOX2, SOX4, SPARC, SPINT2, SPTBN1, SRGN, STXBP5, SULT1A1, SYNE2, TBX3, TCAF1, TENT5A, TERF1, TET1, TFAP2A, TFAP2B, TFAP2C, TFPI, TFPI2, TFRC, TGFB1, TGFBR2, THBS1, THY1, TMEM123, TMEM164, TMEM40, TMEM54, TMEM88, TMSB15A, TNFSF10, TOP2A, TPBG, TPM1, TPM2, TPX2, TTR, TTYH1, TUBA4A, TUBB1, TUBB2B, TUBB3, TYMP, TYMS, TYROBP, UCHL1, UGP2, UROD, USP44, UTF1, VAMP5, VAMP8, VCAN, VCL, VTN, WFDC2, WLS, WSB1, WWTR1, ZIC2, ZMYM2, ZNF503
Column: 41392_2023_1455_MOESM3_ESM.xlsx-Sheet1-gene
Caption: from human pluripotent stem cells proficient in both the extra-embryonic lineage and three germ layers.**2**  Supplementary Table 2

Genes (406): ADCYAP1, ADM, ADM2, AGRP, AGT, ALCAM, AMH, ANGPT1, ANGPT2, ANGPT4, ANGPTL1, ANGPTL4, ANXA1, ANXA2, APLN, APOA1, APOA2, APOA4, APOB, APOC2, APOC3, APOE, APP, AREG, ARPC5, ARTN, ASRGL1, AVP, BDNF, BMP10, BMP2, BMP3, BMP4, BMP5, BMP6, BMP7, BTC, CALCA, CALCB, CALR, CCK, CCL13, CCL15, CCL2, CCL21, CCL22, CCL23, CCL25, CCL26, CCL27, CCL28, CCL3, CCL3L1, CCL4, CCL5, CCL7, CCL8, CCN1, CD34, CD40LG, CD70, CD99, CER1, CLCF1, CLEC1B, CNMD, COL21A1, COL24A1, COL27A1, COL6A3, CORT, CRH, CRLF1, CSF1, CSF2, CSH2, CTF1, CX3CL1, CXCL1, CXCL10, CXCL11, CXCL12, CXCL14, CXCL2, CXCL3, CXCL5, CXCL6, CXCL8, CYTL1, DCN, DDR1, DHH, DLK1, DLL1, DLL4, DPP4, EDA, EDIL3, EDN1, EDN3, EFEMP2, EFNA1, EFNA2, EFNA3, EFNA4, EFNA5, EFNB1, EFNB2, EFNB3, EGF, EPGN, EPHA3, EPO, EPOR, EREG, F8, FAS, FASLG, FBLN1, FCN1, FGF1, FGF10, FGF13, FGF14, FGF16, FGF17, FGF18, FGF19, FGF2, FGF22, FGF23, FGF3, FGF4, FGF7, FGF8, FGF9, FGFR3, FGFR4, FLRT3, FLT3LG, FLT4, FRZB, FST, FSTL1, FZD8, GAL, GALP, GAS6, GDF11, GDF15, GDF2, GDF5, GDF6, GDF7, GDF9, GDNF, GH1, GH2, GHR, GHRH, GHRL, GIP, GPHA2, GPI, GREM1, GRP, HAPLN1, HBEGF, HCRT, HGF, HHIP, HLA-A, HLA-B, HLA-C, HLA-DRA, HLA-E, HLA-G, IAPP, ICAM1, ICAM2, ICAM3, ICAM4, ICAM5, IFNA2, IFNAR2, IFNB1, IFNL3, IGF1, IGF2, IHH, IL10, IL11, IL11RA, IL12A, IL12B, IL15, IL15RA, IL16, IL17B, IL18, IL19, IL1A, IL1B, IL1RAP, IL1RN, IL23A, IL25, IL32, IL4, IL4R, IL6, IL6R, IL6ST, IL7, IL7R, INHA, INHBA, INHBB, INHBC, INSL3, ITGAL, JAG1, JAG2, JAM3, KDR, KISS1, KIT, KITLG, KNG1, LAMA1, LAMA2, LAMA4, LAMB1, LAMB2, LAMC2, LEFTY2, LEP, LGALS1, LGALS3, LHB, LIF, LIFR, LRFN5, LTA, LTB, LUM, MDK, MFAP2, MIA, MIF, MMRN2, MST1, NDP, NGF, NID1, NLGN1, NLGN2, NLGN3, NMB, NMU, NODAL, NOTCH1, NPB, NPFF, NPNT, NPPA, NPPB, NPPC, NPW, NPY, NRG1, NRG2, NRG3, NRG4, NRP1, NRTN, NTF3, NTF4, NTN1, NTN3, NTN4, NTS, NXPH3, OSM, OSTN, OXT, PDGFA, PDGFB, PDGFC, PDGFD, PDYN, PECAM1, PENK, PF4, PF4V1, PGF, PLA2G2A, PLAUR, PLG, PMCH, PNOC, PODXL2, POMC, POSTN, PPBP, PPY, PRL, PRND, PROK1, PROK2, PRSS1, PRSS2, PSPN, PTH2, PTHLH, PTN, PYY, RARRES2, RELN, RETN, RGMA, RLN1, RLN2, RLN3, RSPO1, RSPO2, RSPO3, RSPO4, S100A4, S100A8, S100A9, S100B, SCT, SEMA3A, SEMA3B, SEMA3C, SEMA3E, SEMA3F, SEMA5A, SEMA6D, SEMA7A, SFRP2, SHH, SLC6A8, SLIT1, SLIT2, SORL1, SOST, SPARC, SPP1, SST, TAC1, TAC3, TAC4, TEK, TF, TFRC, TGFA, TGFB1, TGFB2, TGFB3, TGFBR3, THBS1, THBS2, THPO, TLN1, TNF, TNFRSF1A, TNFRSF1B, TNFRSF6B, TNFSF10, TNFSF11, TNFSF12, TNFSF13, TNFSF13B, TNFSF14, TNFSF15, TNFSF4, TNFSF9, TPSAB1, TPSB2, TTR, TYMP, UCN, ULBP2, UTS2, VCAM1, VCAN, VCL, VEGFA, VEGFB, VEGFC, VTN, WNT1, WNT11, WNT3, WNT3A, WNT4, WNT5A, WNT6, WNT7A, WNT7B, XCL1, XCL2, YBX1, ZP3
Column: 41392_2023_1455_MOESM4_ESM.xlsx-means-cluster_1; 41392_2023_1455_MOESM4_ESM.xlsx-pvalues-cluster_1; 41392_2023_1455_MOESM4_ESM.xlsx-metadata-source
Caption: (VTN) signaling, with VTN-ITGA2B ranked highest (Fig. 1o; Supplementary Fig. 5a, b; Supplementary Table **3**)  Supplementary Table 3

Genes (485): ABCC3, ACKR2, ACKR3, ACKR4, ACKR5, ACVR1, ACVR1B, ACVR1C, ACVR2A, ACVR2B, ACVRL1, ADCYAP1R1, ADGRL4, ADGRV1, ADRA2A, AGT, AGTR1, ALK, AMHR2, ANXA1, ANXA2, APLNR, APP, AQP2, ATP6AP2, ATRN, AVPR1A, AVPR2, AXL, BAMBI, BCL2L1, BDKRB1, BDKRB2, BIRC3, BMPR1A, BMPR1B, BMPR2, BOC, BTK, BTNL9, C3, CA1, CALCR, CALCRL, CCKBR, CCR1, CCR10, CCR2, CCR3, CCR4, CCR5, CCR6, CCR7, CCR8, CCRL2, CD14, CD163, CD226, CD27, CD36, CD37, CD3D, CD3G, CD4, CD40, CD44, CD47, CD53, CD63, CD68, CD69, CD81, CD86, CD93, CDH11, CDH2, CDH5, CDK1, CDON, CFC1, CKAP4, CMKLR1, CNR1, CNTFR, CPE, CR1, CRHR1, CRHR2, CRIPTO, CRLF1, CSF1, CSF1R, CSF2RA, CSF2RB, CSF3R, CTSB, CTSS, CTSV, CX3CL1, CX3CR1, CXCL10, CXCL12, CXCR2, CXCR4, CXCR5, CXCR6, CYBB, CYSLTR1, DCC, DCN, DDR1, DLK1, DPP4, EDA2R, EDNRA, EDNRB, EGFR, ELANE, EPHA1, EPHA2, EPHA3, EPHA4, EPHA5, EPHA6, EPHA7, EPHA8, EPHB1, EPHB2, EPHB3, EPHB4, EPHB6, EPO, EPOR, ERBB2, ERBB3, ERBB4, EZR, F10, F2R, F2RL1, F2RL2, F2RL3, F3, FAS, FASLG, FCGR3A, FGF10, FGF9, FGFR1, FGFR2, FGFR3, FGFR4, FLRT3, FLT1, FLT3, FLT4, FPR1, FPR3, FSHR, FXYD6, FZD1, FZD10, FZD2, FZD3, FZD4, FZD5, FZD6, FZD7, FZD8, FZD9, GALR2, GALR3, GAS1, GFRA1, GFRA2, GFRA3, GHR, GHRHR, GIPR, GP1BA, GP1BB, GP9, GPC1, GPR135, GPR39, GPR75, GREM1, GRPR, HAS2, HCK, HCRTR2, HCST, HDAC7, HDC, HHIP, HMGB1, HMOX1, HPGDS, HSP90AA1, HSP90AB1, IFI16, IFNA2, IFNAR1, IFNAR2, IFNGR1, IFNGR2, IFNL3, IFNLR1, IGF1R, IGF2R, IL10RA, IL10RB, IL11RA, IL12RB1, IL12RB2, IL13RA1, IL13RA2, IL15, IL15RA, IL17RA, IL17RB, IL18R1, IL18RAP, IL1A, IL1R1, IL1R2, IL1RAP, IL1RAPL1, IL1RN, IL20RA, IL20RB, IL21R, IL23R, IL2RB, IL2RG, IL33R, IL3RA, IL4R, IL6, IL6R, IL6ST, IL7R, INSR, ITGA1, ITGA10, ITGA11, ITGA2, ITGA2B, ITGA3, ITGA4, ITGA5, ITGA6, ITGA7, ITGA8, ITGA9, ITGAL, ITGAM, ITGAV, ITGAX, ITGB1, ITGB2, ITGB3, ITGB4, ITGB5, ITGB6, ITGB7, ITGB8, KDR, KISS1R, KIT, KLRB1, KLRC2, KLRD1, KLRK1, KREMEN1, KREMEN2, LAIR1, LAMC2, LAT, LDLR, LEPR, LGALS3, LGMN, LGR4, LGR5, LGR6, LHCGR, LIFR, LILRB1, LINGO1, LOX, LPAR2, LRP1, LRP2, LRP5, LRP6, LRP8, LTB, LTBP1, LTBR, LYN, LYVE1, MADCAM1, MAPK10, MAS1, MC1R, MC4R, MC5R, MCHR1, MERTK, MET, MMP13, MMP2, MMP9, MPL, MPO, MRC2, MS4A4A, MST1R, MTNR1A, MUSK, MYLK, NEO1, NETO2, NGFR, NMUR1, NMUR2, NOS2, NOTCH1, NOTCH2, NOTCH3, NOTCH4, NPFFR2, NPY1R, NPY2R, NPY5R, NRG1, NRP1, NRP2, NRXN1, NRXN2, NRXN3, NTRK1, NTRK2, NTRK3, NTSR1, ODC1, OGFR, OPRD1, OPRK1, OPRL1, OSMR, OXTR, P4HB, PARP1, PDGFB, PDGFC, PDGFRA, PDGFRB, PDPN, PECAM1, PIM1, PKM, PKN2, PLA2G7, PLAT, PLAU, PLAUR, PLD2, PLXNA1, PLXNA2, PLXNA3, PLXNA4, PLXNB2, PLXNB3, PLXNC1, PLXND1, PRKCB, PRLHR, PRLR, PROC, PROCR, PROKR1, PRSS2, PRTG, PRTN3, PSEN1, PTCH1, PTCH2, PTGDS, PTGIR, PTGS2, PTH1R, PTH2R, PTPRB, PTPRC, PTPRD, PTPRF, PTPRJ, PTPRS, PTPRZ1, RAMP1, RAMP2, RBP1, REN, RET, RGS2, RHAG, ROBO1, ROBO2, ROBO4, ROR1, ROR2, RPSA, RXFP1, RYK, SCARB1, SCARF1, SCTR, SDC1, SDC2, SDC3, SELL, SELP, SGK1, SHH, SIGLEC6, SLC2A1, SMO, SPN, SSTR1, SSTR2, SSTR3, TACR1, TACR3, TEK, TF, TFRC, TGFA, TGFB1, TGFBR1, TGFBR2, TGFBR3, THBD, THBS1, TIE1, TM4SF1, TNF, TNFRSF10A, TNFRSF10B, TNFRSF10C, TNFRSF10D, TNFRSF11A, TNFRSF11B, TNFRSF12A, TNFRSF13B, TNFRSF13C, TNFRSF14, TNFRSF1A, TNFRSF1B, TNFRSF21, TNFRSF25, TNFRSF4, TNFRSF6B, TNFRSF8, TNFRSF9, TNFSF15, TPSAB1, TRAF2, TSHR, TTR, TUBB3, TYRO3, UNC5A, UNC5C, VCAM1, VEGFA, VIPR1, VIPR2, VLDLR, VSIR, WNT3A, WNT5A, WNT6, ZAP70
Column: 41392_2023_1455_MOESM4_ESM.xlsx-means-Unnamed_1; 41392_2023_1455_MOESM4_ESM.xlsx-pvalues-Unnamed_1; 41392_2023_1455_MOESM4_ESM.xlsx-metadata-target
Caption: (VTN) signaling, with VTN-ITGA2B ranked highest (Fig. 1o; Supplementary Fig. 5a, b; Supplementary Table **3**)  Supplementary Table 3

Paper: PMC10235070
